Gene lists read by software from the paper's tables and supplementary files (Rummagene). Names were converted to human gene symbols, whatever the organism studied; row order is not kept.

Genes (10): SLC26A1, SLC26A11, SLC26A2, SLC26A3, SLC26A4, SLC26A5, SLC26A6, SLC26A7, SLC26A8, SLC26A9
Column: v1.xml-Table_1-Humangene_name

Paper: PMC3602804
